Paper: PMC13524728 (part 2 of 2)
Source: Rummagene, which extracts columns of genes from supplementary tables. Genes are given as human symbols even where the study used another organism, and not in the table's order.

Column: mmc20.xlsx-Sheet0-Supplementary_Table_S19_Genes_upregulated_in_DMBA_TPA-treated_NMR_epidermis_versus_control_NMR_epidermis
Genes (533): AADACL3 ABITRAM ADPRH AFMID AGTRAP AHSG AK3 AKR1A1 ALKBH2 ANAPC11 ANAPC13 ANAPC15 AP1S1 ARF5 ARL2 ARMC6 ATP5F1C ATP5F1E ATP5MC3 ATP5ME ATP5MG ATP5PD ATP5PF ATP6V0A4 BAK1 BBS10 BBS5 BCAT2 BCL7C BEX3 BICD1 BIRC5 BOLA1 BOLA3 BORCS7 BTBD1 C11orf98 C12orf76 C15orf40 C1QBP C1orf122 CACFD1 CAPN2 CAVIN3 CBR1 CCNB1 CCT8 CD320 CDK2AP1 CENPK CENPS CENPT CENPW CETN2 CFAP298 CHCHD1 CHI3L1 CIAO2A CINP CKLF CKS1B CLDN8 CLEC2L CMSS1 COA4 COA5 COA6 COL9A2 COMMD4 COMMD5 COMMD6 COMMD8 COPS9 CORT COX4I1 COX5B COX6B1 COX6C COX7A2 COX7A2L COX7B COX7C COXFA4 CSRP2 CSTA CSTB CTSG CTSZ CXCL14 CXCR1 CXCR2 CYP1B1 DDB2 DDT DEFB103B DEPDC1 DGAT1 DHRS4 DNASE2 DNPH1 DPCD DPM3 DPY19L4 DPYSL4 DRAM1 DRAP1 DRC10 DSCC1 DTD1 DTD2 DTWD1 DTYMK DUSP26 EDA2R EEF1B2 ELOF1 ELOVL3 EMC4 EMG1 EML1 ENDOG ENOX1 ESD ETHE1 EXOC3L4 EXOSC4 EXOSC5 FAAP24 FAM111A FAM174B FAM228B FAU FBL FBXO5 FETUB FGL2 FHL3 FKBP11 FNTB FRG1 FZD3 G6PC3 GABRA5 GADD45GIP1 GALM GAP43 GAPDH GAR1 GBP6 GINS2 GINS4 GMDS GNG10 GNG13 GOLT1B GPATCH11 GPR160 GPT2 GPX4 GPX7 GRHPR GRTP1 GSTM3 GTF3A GYG1 H1-3 H1-4 H2AC1 H2AC17 H2AC18 H2AC20 H2AX H2BC12 H2BC15 H2BC21 H3C14 H4C16 HAL HAUS1 HDDC2 HDDC3 HEMK2 HES6 HTRA1 IDH3A IFI27L2 IFT22 IFT25 IFT81 IL33 IL36A IRAK1BP1 ISOC2 ITGAE ITGB3BP ITM2C JTB KLHL5 KRT15 KRT33A KRT34 KRT79 LAMTOR4 LAMTOR5 LAPTM5 LGALS3BP LGALS9 LIPN LMO1 LMO2 LSM5 LSM6 LSM7 LY6E LYPLAL1 LYSMD2 MAB21L1 MAGOH MAP10 MDH1 MECR MED21 MFGE8 MGMT MGST2 MGST3 MICOS13 MIS12 MIS18A MND1 MOCS2 MORN2 MPHOSPH6 MRPL11 MRPL12 MRPL13 MRPL15 MRPL19 MRPL24 MRPL27 MRPL3 MRPL30 MRPL33 MRPL4 MRPL40 MRPL42 MRPL47 MRPL49 MRPL50 MRPL51 MRPL9 MRPS17 MRPS18C MRPS21 MRPS23 MRPS26 MRPS28 MRPS35 MRTO4 MS4A2 MTG1 MTLN MVD NABP2 NAXE NCAPD2 NCBP2AS2 NDUFA11 NDUFA12 NDUFA13 NDUFA2 NDUFA8 NDUFA9 NDUFAB1 NDUFAF6 NDUFAF8 NDUFB2 NDUFB5 NDUFB6 NDUFB7 NDUFB9 NDUFC2 NDUFS6 NECAB3 NEDD8 NHP2 NICOL1 NME2 NOL7 NQO1 NRCAM NRG4 NRTN NT5C3B NT5E NTHL1 NUDCD2 NUDT2 NUF2 OR2L8 OR5K3 OR5K4 ORC6 OXLD1 PAICS PCLAF PDRG1 PEBP1 PES1 PET100 PEX11G PGGHG PHB1 PHB2 PHF5A PHGDH PINX1 PLAG1 PLGRKT POLR2F POLR2G POLR2J POLR2K POLR3G POMC POMGNT1 PPA1 PPA2 PPIB PPP2R2C PPT1 PRDX1 PRDX4 PRDX5 PRXL2B PSAT1 PSENEN PSMA1 PSMA2 PSMA4 PSMB3 PSMB4 PSMB5 PSMB6 PSME2 PSTK PTGES2 PTTG1 PXN PYROXD2 PYURF RANBP1 RASGEF1C RASL10A RBFA RBM3 RBX1 RCN1 RDH14 RFC4 RIDA RLIG1 RNASEH2C RNF113A ROMO1 RPL11 RPL13 RPL13A RPL15 RPL22 RPL22L1 RPL24 RPL26 RPL27A RPL28 RPL29 RPL3 RPL31 RPL32 RPL34 RPL35 RPL35A RPL36 RPL36AL RPL37 RPL37A RPL39 RPL8 RPL9 RPLP1 RPP25 RPP30 RPRM RPS12 RPS14 RPS15A RPS17 RPS18 RPS19 RPS2 RPS20 RPS21 RPS23 RPS24 RPS26 RPS27 RPS27A RPS27L RPS28 RPS29 RPS3 RPS8 RPSA RPTN RSL24D1 RTRAF S100A13 S100A8 S100A9 S100P SDF2L1 SDHAF3 SDHB SDSL SEC61B SEC61G SELENOF SELENOK SELENOM SERPINB11 SHISA8 SHMT1 SKA3 SLC16A14 SLC22A15 SLC25A10 SLC25A6 SLC27A6 SLC35B4 SLIRP SLPI SMIM11 SMIM20 SMIM8 SNAPC5 SNRPD1 SNRPD2 SNRPG SNU13 SNX24 SORD SOSTDC1 SRD5A1 SRP14 SS18L2 SSR2 STMN3 STOML2 SUCLG1 SWSAP1 TAF10 TAF11 TAFA5 TBCA TBCB TCN2 TCTA TEX30 TFCP2L1 THOC7 THY1 TIMM10 TIMM13 TIMM17A TIMM22 TIMM8B TIMM9 TIMP1 TK1 TM6SF2 TMA7 TMEM14A TMEM14C TMEM160 TMEM205 TMEM208 TMEM218 TMEM256 TMEM258 TMEM42 TMEM9 TMSB4X TNFRSF11B TNFRSF13B TNFRSF18 TNFSF15 TOMM22 TOMM5 TPST2 TRAPPC5 TSPAN13 TSPO TTC39C TTC8 TXNDC12 TXNDC17 TYMS UBE2L6 UBE2T UNC119 UQCC2 UQCC5 UQCC6 UQCR10 UQCR11 UTP14A UTP23 VAMP5 VAMP7 VAMP8 WASHC3 WDR31 WFDC3 WNT16 XTBD1 YEATS4 ZBED8 ZCCHC17 ZNF213 ZNF569 ZNF575 ZNF709 ZWINT

Column: mmc21.xlsx-Sheet0-Supplementary_Table_S20_Genes_downregulated_in_DMBA_TPA-treated_NMR_epidermis_versus_control_NMR_epidermis
Genes (1524): ABCA3 ABCB9 ABI3BP ABLIM2 ABLIM3 ABRA ABTB2 ACAD9 ACBD4 ACIN1 ACKR3 ACOX2 ACP4 ACP6 ACRBP ACTMAP ACTN2 ACVR2B ADAM15 ADAM17 ADAM19 ADAMTS14 ADAMTS7 ADAMTSL4 ADAMTSL5 ADGRL1 ADGRL2 ADM ADRB2 AEBP1 AFAP1 AFAP1L2 AFF1 AFF4 AGAP3 AGO3 AGRN AGXT AHDC1 AKAP13 AKAP17A AKAP9 AKNA ALCAM ALDH3B2 ALMS1 ALOX12 ALPK3 AMBRA1 AMER1 AMIGO3 AMMECR1L AMOTL2 AMPD1 ANGPT2 ANGPTL3 ANGPTL4 ANKDD1A ANKRD11 ANKRD17 ANKRD35 ANKRD9 ANKS1A ANO8 AOX1 AP2B1 APBA1 APOC1 ARC AREG ARG2 ARHGAP23 ARHGAP33 ARHGAP39 ARHGAP42 ARHGAP44 ARHGAP45 ARHGEF10 ARHGEF11 ARHGEF17 ARHGEF19 ARHGEF28 ARHGEF4 ARHGEF40 ARID1A ARID1B ARID3B ARID4B ARID5A ARID5B ARL5B ARMC5 ARMCX1 ARMCX3 ARVCF ASAP1 ASAP2 ASAP3 ASH1L ASTL ASXL1 ASXL2 ATAD2B ATAT1 ATF3 ATF6 ATG2A ATG4D ATG9A ATG9B ATOSB ATP10A ATP10B ATP1B2 ATP2A1 ATP2A2 ATP2B4 ATP8B1 ATP8B2 ATP9A ATXN1 ATXN2 ATXN2L ATXN7 ATXN7L1 AUNIP AXIN2 B3GALT2 B3GNT2 B3GNT3 B3GNT5 B3GNT7 BACH2 BAG3 BAHD1 BAIAP2 BAZ1A BAZ1B BAZ2B BCAR1 BCAS3 BCL2L11 BCL3 BCL6 BCL9 BCL9L BCOR BCORL1 BCR BDKRB2 BDP1 BEAN1 BEST2 BHLHE22 BHLHE40 BICDL1 BICRA BICRAL BIK BIRC3 BLOC1S3 BMP1 BMP2 BMP7 BNC2 BPTF BRD1 BRD2 BRD4 BRPF3 BTBD16 BTBD18 BTBD19 BTG2 BZW2 C11orf24 C17orf107 C1orf116 C1orf226 C8orf74 CABP4 CABYR CACHD1 CACNA1I CACNA2D1 CAMK1D CAMSAP3 CAMTA1 CAND2 CAP2 CAPN15 CAPN6 CAPRIN2 CASC3 CASKIN2 CASS4 CASTOR1 CASTOR2 CASZ1 CATSPER1 CBL CC2D1A CCDC142 CCDC154 CCDC166 CCDC17 CCDC51 CCDC61 CCDC9 CCDC9B CCER2 CCN1 CCND1 CCNE1 CCNL1 CCR7 CD274 CD40 CD44 CD5 CD72 CD79A CD83 CDC42BPA CDC42BPB CDC42EP1 CDCP1 CDH1 CDK12 CDK3 CDK5R1 CDKL5 CDKN1A CDKN1C CDON CEL CELSR2 CELSR3 CEMIP2 CEP170B CFAP119 CFAP157 CFAP77 CFAP96 CGN CHD1 CHD2 CHD6 CHRNE CIC CIDEA CLASP1 CLCN2 CLCN5 CLCN7 CLDN1 CLIC4 CLIP2 CLK1 CLK4 CLMP CLVS2 CMIP CNKSR1 CNNM4 CNOT3 CNOT4 CNTFR COA7 COBL COG1 COL10A1 COL16A1 COL18A1 COL1A1 COL1A2 COL3A1 COL4A5 COL5A1 COL6A1 COLEC12 COLGALT1 COMP COPZ2 COX20 COX6A2 COX7A1 CPEB2 CPLANE1 CPNE9 CPT1A CRACR2B CRAMP1 CREBBP CRISPLD2 CRKL CRTC1 CRY2 CRYBA1 CRYBG2 CSGALNACT1 CSPG4 CSRNP1 CSRNP2 CST7 CTIF CTNND1 CTSB CTSH CTSO CTSW CUX1 CWH43 CX3CL1 CXCL1 CYB5D1 CYB5R2 CYP26B1 CYP2F1 CYP2U1 CYP4B1 CYP4F22 DAAM1 DCAF1 DCST1 DCST2 DCUN1D3 DDIT3 DDR1 DDX17 DEDD2 DENND2C DENND4A DENND4B DENND4C DGKA DGKH DGKQ DHX37 DHX38 DHX8 DIP2B DIPK2A DISP1 DLC1 DLG2 DLG5 DLL1 DLX2 DLX3 DLX4 DMD DMPK DNAJA1 DNAJA4 DNAJB13 DNAJB4 DNAJB5 DNASE1L3 DNMBP DOCK5 DOCK7 DOCK8 DOP1B DOT1L DPAGT1 DPYSL2 DSTYK DUOX1 DUSP1 DUSP10 DUSP16 DUSP5 DUSP8 DVL3 DYNC1H1 DYNLT2B DYNLT4 DYRK1B DZIP1L EDEM1 EDN1 EDN2 EFEMP1 EFEMP2 EFHC2 EFNA2 EFNA5 EFNB2 EGR1 EGR2 EGR3 EGR4 EHBP1L1 EHF ELAVL3 ELF3 ELF4 ELL2 EMSY ENTREP3 EP300 EP400 EPAS1 EPB41L3 EPB42 EPG5 EPHA2 EPHA4 EPHB3 EPOP EPS8L3 ERBB2 ERC1 ERN1 ERRFI1 ETNK1 ETS1 EVC EVC2 EVPL EXOC6B EXTL1 EZH2 F2RL1 F3 FAAP100 FAM107B FAM151A FAM178B FAM193A FAM193B FAM20C FAM219A FAM229A FAM43A FAT2 FBLN2 FBRS FBRSL1 FBXL12 FBXL19 FBXO30 FBXO46 FBXO47 FERMT2 FERMT3 FFAR2 FGD6 FGFR3 FGR FHIT FHL2 FHOD1 FHOD3 FITM1 FJX1 FLNB FLRT2 FLVCR1 FMN1 FMO5 FN1 FNBP1 FNBP1L FNBP4 FNDC3B FOSB FOSL2 FOXJ2 FOXK1 FOXN1 FOXO3 FOXO6 FOXP1 FOXP3 FRAS1 FREM1 FREM2 FRMD4A FRMD5 FRYL FSD1 FUT2 FYCO1 FZD1 FZD5 GABBR1 GABRE GADD45B GADD45G GAL GAL3ST4 GALNT10 GAST GATA4 GBA2 GBF1 GCC1 GCH1 GCNT2 GCNT7 GDPD2 GEM GGA3 GGCX GHR GHRL GIGYF1 GLB1L GLI3 GLIS2 GLS GLUD1 GNAT2 GPAT2 GPATCH1 GPATCH8 GPBP1 GPER1 GPHA2 GPR161 GPR183 GPR3 GPR35 GPR37 GPR87 GPRC5A GPRC5C GPSM1 GRAMD1A GRB14 GRB7 GRHL2 GRIN2D GRIPAP1 GRK5 GSE1 GSK3A GSK3B GTF2IRD1 GTF3C1 GTPBP4 GYS1 HAGHL HAPSTR1 HBA2 HBEGF HCAR2 HCFC1 HCN3 HDAC4 HDAC5 HDAC6 HDAC7 HECTD4 HEG1 HELZ HERC1 HERC2 HERC3 HERC4 HERPUD1 HES1 HIC2 HIF3A HIPK2 HIPK4 HIVEP1 HIVEP2 HIVEP3 HK2 HMBOX1 HMGCS1 HMGCS2 HNRNPF HNRNPH3 HNRNPU HOMER2 HOOK2 HOXA3 HOXA6 HOXC13 HOXC6 HP HPSE HR HS3ST1 HS3ST3B1 HS6ST1 HSD17B7 HSF5 HSP90AA1 HSPA1L HSPB1 HSPB8 HSPG2 HSPH1 HTR2B HUWE1 ICE1 ID1 ID2 IDUA IER5L IFITM10 IGF1R IGSF8 IL11 IL18BP IL1B IL1R1 IL23A IL4R IMPA2 INCENP ING1 ING5 INO80 INPP4A INPP4B INPP5J INPPL1 INSR INTS1 INTS6L INTU IPPK IQSEC2 IRF1 IRF6 IRS2 ISG20 ISG20L2 ITGA2 ITGA6 ITGAV ITGB4 ITGB5 ITPKC ITPR3 ITPRIP IVNS1ABP JCAD JMJD1C JMJD6 JPH4 JUN KANSL1L KAT6A KAT6B KATNIP KBTBD8 KCND1 KCNG2 KCNG3 KCNIP2 KCNJ14 KCNK5 KCNN4 KCTD12 KDM2A KDM3A KDM3B KDM6A KDM7A KIAA0319L KIAA1217 KIF13B KIF16B KIF21A KIF26A KIF27 KIF7 KIRREL1 KLC2 KLF10 KLF13 KLF6 KLF7 KLF8 KLF9 KLHL15 KLHL26 KLHL7 KLK10 KLK5 KLK7 KMT2A KMT2B KMT2C KMT2D KMT2E KRT2 KRT75 KRT80 KTN1 L3MBTL3 LAMA5 LARGE1 LARP1 LARP1B LASP1 LASP1NB LAYN LCOR LDAH LDLR LEAP2 LEMD3 LGALS2 LHFPL2 LIFR LIMD2 LINGO4 LIPG LIPT1 LLGL2 LMO7 LMTK1 LMTK3 LNX1 LONRF1 LONRF3 LORICRIN LPAR2 LRIG2 LRP4 LRP5 LRP8 LRRC23 LRRC24 LRRC26 LRRC36 LRRC4 LRRC46 LRRC8A LRRFIP1 LRRK1 LRRTM2 LTBP3 LTN1 LY6G5B LY6G6F LYRM1 MAB21L2 MACF1 MACIR MAD1L1 MADD MAFA MAFB MAFG MAFK MAGI1 MAML3 MAN2A1 MANEAL MAP2K3 MAP3K11 MAP3K12 MAP3K14 MAP3K4 MAP3K8 MAP3K9 MAP6D1 MAP7D1 MAPK15 MAPK7 MAPK8IP3 MAPRE2 MARCKSL1 MARF1 MAST4 MATN4 MBD6 MC1R MCF2L MCM8 MDM4 MED13 MED13L MED15 MEF2D MEGF8 MEN1 METTL27 MEX3C MFHAS1 MFSD2A MGAT5 MGP MGRN1 MIA MIB2 MICAL1 MICAL3 MICALL1 MICALL2 MIDEAS MKNK2 MLLT1 MLXIPL MMP24 MN1 MNT MOB3C MOGS MPRIP MROH1 MRTFB MSH6 MSMP MSX2 MTCL2 MTERF2 MTHFD2 MTSS1 MTSS2 MVB12B MXRA5 MYADM MYC MYCBP2 MYCN MYH10 MYH14 MYH9 MYL2 MYO10 MYO19 MYO5A N4BP1 N4BP3 NAAA NAALADL2 NAB2 NABP1 NAIF1 NAPB NAV1 NBEAL2 NCKAP5L NCOA6 NCOR2 NDEL1 NDRG1 NDRG4 NEB NECTIN1 NEDD4L NEDD9 NEIL2 NELFB NEMP2 NEU1 NEU3 NEURL1 NFAT5 NFATC1 NFATC3 NFE2 NFE2L1 NFIX NFKB2 NFKBIA NFKBID NFKBIE NFKBIZ NGEF NHERF4 NHSL1 NHSL3 NIN NINL NISCH NKTR NLGN2 NOCT NOS1 NOS1AP NOTCH2 NOXO1 NPB NPBWR2 NPFF NPR3 NPTX2 NR1D1 NR4A1 NR4A2 NR4A3 NR6A1 NRDE2 NRG1 NTNG1 NTNG2 NTRK2 NUAK2 NUDT4 NUFIP2 NUMA1 NUMBL NUP153 NUP188 NUP214 NYAP1 NYNRIN OCIAD2 ODAPH OGT OR2AT4 OSBP OSBPL3 OSBPL5 OTOP2 OTX1 OVOL1 P2RX7 P4HA1 PADI4 PAF1 PAK3 PAK6 PALM3 PALMD PANX1 PAQR7 PARD6B PARM1 PATL1 PAXX PCDH1 PCDH12 PCDH19 PCF11 PCNX1 PCNX3 PDE4C PDGFA PDGFB PDP2 PDZD2 PEAK1 PEG3 PER2 PFKFB3 PGAM2 PGAP1 PGAP3 PGBDF PGLYRP1 PHACTR4 PHC3 PHF12 PHF13 PHF2 PHF8 PHLDA2 PHLDB1 PHLPP1 PHLPP2 PHRF1 PHYHD1 PHYHIP PHYKPL PI16 PI4K2A PI4KA PIEZO1 PIGO PIK3C2B PIM1 PIM2 PIP4K2A PIP5K1A PITPNM1 PIWIL1 PKD1 PKLR PLAU PLAUR PLB1 PLCD3 PLCD4 PLCG1 PLD1 PLD4 PLEKHA3 PLEKHF1 PLEKHM3 PLEKHO2 PLK2 PLK3 PLN PLOD1 PLPP4 PLXNA1 PLXNA2 PLXNB3 PLXND1 PNMA1 PNN PNPLA2 PNRC1 POGK POGZ POLR2A POM121C PON3 POSTN POU3F1 POU5F2 POU6F1 PPARA PPARD PPIF PPM1J PPM1K PPM1L PPP1R10 PPP1R11 PPP1R12B PPP1R13L PPP1R15A PPP1R9B PPP2R5B PPRC1 PRAG1 PRDM2 PRICKLE3 PRKAA2 PRMT2IP PROCA1 PRR11 PRR19 PRR7 PRRC2A PRRC2B PRRC2C PRSS35 PRSS48 PRUNE2 PRX PSD3 PSMB10 PSME4 PTCH2 PTGDS PTGER2 PTGER4 PTGS2 PTPN13 PTPN14 PTPN23 PTPRD PTPRG PWWP2B PXDC1 QRICH2 R3HDM2 RAB11FIP1 RAB11FIP4 RAB11FIP5 RAB34 RAB3A RAB3IP RAB4B RABEP2 RAI1 RALGAPA2 RALGDS RAP1B RAP1GAP2 RAPGEF2 RAPGEF4 RAPGEFL1 RAPH1 RARA RARG RASAL2 RASD1 RASEF RASGEF1B RASSF3 RBBP8NL RBM10 RBM20 RBM33 RBPJL RC3H1 RCAN1 RCOR1 RCOR3 REC8 REEP2 REL REM2 REPS2 RERE RFLNB RFX1 RFX2 RGL1 RGS1 RGS2 RHBDF1 RHBDF2 RHOQ RIMKLB RNASE6 RND1 RND3 RNF122 RNF149 RNF169 RNF19A RNF19B RNF214 RNF216 RNF223 RNF24 RNF43 RNPEPL1 RPL3L RPS24 RPS27L RPS6KA5 RRAD RREB1 RSPH9 RTN4 RTN4R RUNDC1 RXRA RYBP RYR3 S100B SACK1G SACK1H SAFB SAFB2 SAMD11 SAMD4A SAMD4B SAT1 SBF1 SCAF1 SCAF4 SCAP SCAPER SCGB3A1 SCIN SCX SCYL3 SDC4 SEC16A SEMA3F SEMA5A SEMA6D SERGEF SERINC5 SERPINB2 SERPINC1 SERPIND1 SERTAD2 SESN2 SETBP1 SETD1B SETD5 SETX SFPQ SGCD SGO2 SGSM1 SGSM2 SH2B2 SH2B3 SH3BP1 SH3BP5L SH3PXD2A SH3YL1 SHPRH SHROOM1 SIK1 SIMC1 SIPA1 SIPA1L1 SIPA1L3 SIRT1 SIRT7 SIX5 SKI SKIC2 SKIL SLC10A1 SLC10A6 SLC12A6 SLC12A7 SLC16A11 SLC1A4 SLC20A1 SLC22A23 SLC22A5 SLC24A3 SLC25A25 SLC25A29 SLC25A43 SLC26A9 SLC2A1 SLC34A2 SLC35E4 SLC39A2 SLC49A3 SLC4A11 SLC4A5 SLC6A19 SLC9A1 SLC9A3 SLC9A5 SLCO3A1 SMAD7 SMARCA2 SMARCA4 SMARCC2 SMG1 SMG6 SMG7 SMIM1 SMIM29 SMS SMURF1 SMURF2 SNAI1 SNAPC4 SNRPN SNX29 SOCS1 SOCS3 SOCS7 SORCS2 SP2 SPACA6 SPAG9 SPATA31G1 SPATA33 SPEN SPHK2 SPINK2 SPINK4 SPINK7 SPIRE2 SPMIP4 SPPL3 SPRED2 SPSB1 SPTB SPTBN1 SPTY2D1 SQSTM1 SRCAP SRCIN1 SRF SRGAP2 SRGAP3 SRRM2 SRSF4 SS18L1 STAB1 STARD4 STARD9 STAT1 STAT6 STIM1 STIP1 STK10 STK17B STK35 STK40 STN1 STOX2 STPG3 STRIP2 STS STX1A SUCO SUMO1 SUMO3 SUN1 SYBU SYDE2 SYNC SYNE2 SYNM TAC3 TACC2 TADA2B TAF1 TAF15 TAF4 TAF4B TAF8 TAMALIN TAPBPL TAS1R3 TBC1D1 TBC1D32 TBC1D4 TBC1D9B TBX1 TCF7 TCF7L1 TCF7L2 TCHP TCOF1 TDRD7 TECPR2 TENM2 TENM3 TENM4 TENT4A TENT5B TENT5C TERT TESK1 TET2 TEX101 TEX2 TFAP2C THADA THBS1 THSD4 TICAM1 TIPARP TJP1 TLE1 TLE3 TM4SF1 TMC6 TMEM120B TMEM131 TMEM131L TMEM158 TMEM184A TMEM184B TMEM190 TMEM201 TMEM204 TMEM217 TMEM220 TMEM253 TMEM51 TNC TNF TNFAIP3 TNFSF9 TNK1 TNK2 TNRC18 TNRC6A TNRC6C TNS1 TNS3 TNS4 TNXB TOB2 TOM1 TOM1L2 TOP1 TOPORS TOX3 TPPP TPPP3 TRAPPC9 TRIB1 TRIB2 TRIM11 TRIM16 TRIM25 TRIM29 TRIM3 TRIM47 TRIP10 TRMT9B TRNP1 TRPM4 TRPM6 TRPV3 TSC1 TSC22D1 TSC22D2 TSC22D4 TSPAN7 TSPOAP1 TSPYL4 TSSK3 TSSK4 TTLL10 TUBB3 TUBB4A TULP4 TXLNG TXNDC11 TYMP UAP1 UBALD1 UBE2H UBE2O UBE4B UBN2 UBXN11 UCP2 UNC13A UNC13B UNC13C UNK UPK3A UPK3B URB1 USP2 USP27X USP31 USP36 USP43 USP54 UTRN VAMP1 VANGL1 VANGL2 VASH1 VASH2 VASN VAT1 VCL VDR VEGFA VEZT VGF VMP1 VPS13D VPS37A VSIG10L VSIR VTI1A VWA2 VWF WDFY3 WDR62 WFIKKN2 WIPF2 WNK1 WNT4 WNT7B WSB1 WWC1 WWC3 WWOX WWP2 WWTR1 XPR1 XYLB XYLT1 YLPM1 YTHDC1 ZBED4 ZBTB10 ZBTB2 ZBTB20 ZBTB21 ZBTB32 ZBTB34 ZBTB39 ZBTB4 ZBTB7A ZBTB7B ZC3H11A ZC3H12A ZC3H12C ZC3H3 ZC3H4 ZC3H7B ZCCHC14 ZCCHC2 ZCCHC24 ZDHHC1 ZDHHC22 ZFAND2A ZFAND5 ZFAT ZFC3H1 ZFHX2 ZFP92 ZFPM1 ZFTA ZFYVE26 ZHX3 ZMIZ1 ZMYM5 ZNF142 ZNF185 ZNF217 ZNF236 ZNF296 ZNF316 ZNF319 ZNF335 ZNF428 ZNF451 ZNF467 ZNF503 ZNF516 ZNF526 ZNF574 ZNF592 ZNF608 ZNF609 ZNF646 ZNF652 ZNF703 ZNF750 ZNF768 ZNRF3 ZSWIM8 ZZEF1

Column: mmc22.xlsx-Sheet1-Supplementary_Table_S21_Comparison_of_the_DEGs_between_DMBA-treated_and_DMBA_TPA-treated_mouse_epidermis
Genes (92): AADACL4 ABHD3 ACOX3 ADH1C ALDH1A3 ANKDD1A ANKLE1 ARSI ASPN AURKB AVPR1A AWAT2 B4GALNT2 BGN CA2 CARNS1 COL15A1 COL1A1 COL1A2 COL3A1 COL5A1 COL5A2 COL6A3 CRNN CRYM CTSK CYP2F1 EGFL6 EGLN3 ETV4 FAM180A FAP FCER1G FLT1 FSTL1 GNG13 GPC3 GPRC5D H2BC12 H4C12 IGFBP3 IGFL3 ISG15 KIF26B KIF2C KLK6 KRT25 KRT27 KRT28 KRT34 KRT35 KRT71 KRT73 KRT81 KRT83 KRT86 LCN2 LRAT MC5R MCAM MLANA NGFR NPR3 NPY1R NRG4 P2RX2 PADI3 PAQR7 PLA2G4E PLS1 PODN PORCN PPARG PRR11 PSRC1 PXMP4 PYY RBP1 RFX2 RSPO3 S100A3 S100A9 SERPINB12 SLIT1 SLPI STRA6 TCHHL1 TGM7 UBE2C VEGFA VSIG8 ZFP57

Column: mmc23.xlsx-Sheet1-Supplementary_Table_S22_Comparison_of_the_DEGs_between_DMBA-treated_and_DMBA_TPA-treated_NMR_epidermis
Genes (145): ABITRAM ABRA ADM ALOX12 ANGPTL4 ANO8 ARC ARHGAP23 ARVCF ATG9B ATP10B BAG3 BAK1 BCAT2 BHLHE40 BIRC3 BMP2 CAND2 CCN1 CCNE1 CD83 CLIC4 CRISPLD2 CTSB CXCL1 CXCL14 CYP1B1 CYP26B1 DCST2 DDB2 DGAT1 DYRK1B EDN2 EFHC2 EGR4 EML1 ETS1 FAM174B FAM229A FLNB FMO5 FREM1 GABRE GAP43 GEM GHRL GPBP1 GPX7 H2AX H2BC12 H2BC15 H2BC21 HCAR2 HDDC3 HIF3A HIVEP2 HMGCS1 HOXC6 HSD17B7 HSPA1L HSPB8 HSPH1 IL18BP IL33 IRF1 JUN KCNK5 KIF13B KLK5 KRT2 KRT75 KRT79 LAYN LGALS3BP LGALS9 LMO2 LMTK3 LPAR2 MFGE8 MGMT MIA MS4A2 N4BP3 NAAA NEB NEDD4L NFKBIA NFKBIZ NHP2 NRG1 NRTN NTNG2 PAQR7 PEX11G PGGHG PLAUR PLEKHF1 PNMA1 POMC PON3 POU5F2 PPM1K PPP1R12B PPP1R15A PRR7 PRSS35 PTGS2 PYURF RAB11FIP4 RAB4B RASD1 RGL1 RGS1 RNASE6 RND1 RPTN SAMD4A SAT1 SBF1 SDSL SERPINB2 SESN2 SLC24A3 SLC2A1 SLCO3A1 SNAI1 SOCS3 STIP1 STX1A TCN2 TENM4 TEX101 TEX30 TFCP2L1 THBS1 TK1 TM4SF1 TNFAIP3 TSPAN7 VSIR XPR1 ZBTB10 ZCCHC24 ZFHX2 ZNF428

Column: mmc24.xlsx-Sheet1-Supplementary_Table_S23_Oncogenes_and_tumor_suppressor_genes_up-_and_downregulated_in_mouse_epidermis_after_DMBA_TPA_treatment_compared_to_controls
Genes (70): ALOX15B ATP1A1 BASP1 BCL3 BUB1B CADM4 CCNB1IP1 CCNE1 COL1A1 COL3A1 CRNN CXCR2 DDR2 DUSP5 DUSP6 EGLN3 EHF ELF3 EPAS1 ETV4 FBLN2 FBP1 GADD45A GADD45G GJB2 GNMT GPX3 HMGA2 IER3 IGF2BP2 IGFBP7 IL24 ISG15 ITGA5 ITGA7 KLK1 KLK10 KNL1 KNSTRN LEF1 LRRC4 LZTS1 MAFB NRG1 OSGIN1 PHLDA2 PHLDA3 PLA2G7 PLK1 PPM1L PTCH2 RBP1 RNASEL RUNX1 SFN SLC34A2 SLC5A8 SOX15 SOX7 SPARC TAGLN TGM3 THBD TNC TNFRSF12A TREX2 TSLP VEGFA WNT11 WNT5A

Column: mmc24.xlsx-Sheet1-Unnamed_5
Genes (100): ACHE AFF1 AFF3 AHR ANP32A AR ARHGAP29 ARHGAP5 AXIN2 B2M BCL9 BHLHE41 BMF BMP2 BMP4 CAMTA1 CAV1 CCND2 CCR4 CD82 CDH13 CDH4 CITED2 CLDN23 CTNND2 CXCL14 DACH1 DDB2 DMD DNAJB4 EMP1 FAS FBXO32 FGFR2 FHIT FHL1 FRK FSTL3 GATA3 GPC3 GREM1 HLA-A HLF HOMER2 IGFBP3 IKZF1 IKZF2 ING3 INPP4B IRF4 KANK1 LIFR MCC MITF MN1 MTCP1 NEDD4L NFIB NGFR PEG3 PER1 PER2 PIK3R1 PKD1 PLAG1 PPARA PPARG PPP2R2C PPP3CC PPP6C PRF1 PRICKLE1 PRKAA1 PRKCB PRODH PRPF40B PTGDR PTPN13 PTPN6 PTPRC RASL10A RASSF4 RBBP8 RSPO3 RUNX3 SAMD9L SCUBE2 SGMS1 SIK1 SLC45A3 SPTBN1 THSD1 THY1 TIMP3 TP53BP2 TRIM32 TXNIP WNK2 ZBTB16 ZBTB4

Column: mmc25.xlsx-Sheet1-Supplementary_Table_S24_Oncogenes_and_tumor_suppressor_genes_up-_and_downregulated_in_the_NMR_epidermis_after_DMBA_TPA_treatment_compared_to_controls
Genes (28): ADPRH CDK2AP1 COX6C CXCL14 CXCR2 DDB2 DUSP26 EDA2R GADD45GIP1 HTRA1 LMO1 LMO2 MGMT NRCAM NTHL1 PEBP1 PINX1 PLAG1 PPP2R2C RASL10A RPL11 RPL22 RPRM SDHB THY1 TMSB4X TNFRSF18 TSPAN13

Column: mmc25.xlsx-Sheet1-Unnamed_5
Genes (239): ACKR3 AFAP1L2 AFF1 AFF4 AKAP9 AMER1 ANGPTL4 ARHGEF10 ARID1A ARID1B ARMC5 ASXL1 ASXL2 ATF3 AXIN2 BAZ1A BCL2L11 BCL3 BCL6 BCL9 BCL9L BCOR BCORL1 BCR BIK BIRC3 BMP2 BRD4 BTG2 CAMTA1 CBL CCND1 CCNE1 CCR7 CD274 CD44 CD79A CDCP1 CDH1 CDK12 CDKN1A CDKN1C CHD1 CIC CLDN1 CNOT3 COL1A1 COL3A1 CREBBP CRTC1 CSRNP1 CTNND1 CUX1 CYB5R2 DCUN1D3 DDIT3 DLC1 DMD DNAJB4 DUSP1 DUSP5 EFNA5 EGR1 EGR2 EHF ELF3 ELF4 EP300 EPAS1 EPB41L3 EPHA2 EPHB3 ERBB2 ERC1 ERRFI1 ETNK1 EXTL1 EZH2 FBLN2 FGFR3 FHIT FNBP1 FOXO3 FOXP1 FOXP3 GADD45B GADD45G GATA4 GPRC5A GSK3B GTPBP4 HCAR2 HERPUD1 HIPK2 HIVEP1 HIVEP3 HOMER2 HOXC13 HSP90AA1 ING1 ING5 INPP4B IRF1 ITGAV JUN KAT6A KAT6B KDM3A KDM3B KDM6A KIF7 KLF6 KLK10 KMT2A KMT2C KMT2D KTN1 LIFR LRRC4 MAD1L1 MADD MAFB MAP3K4 MAP3K8 MDM4 MEN1 MFSD2A MIA MLLT1 MN1 MNT MSH6 MTSS1 MYC MYCN MYH9 MYO5A NAB2 NDRG1 NDRG4 NEDD4L NEURL1 NFKB2 NFKBIE NIN NOTCH2 NR4A1 NR4A3 NRG1 NUMA1 NUP214 PDGFB PEG3 PER2 PHACTR4 PHC3 PHLDA2 PHLPP1 PHLPP2 PIM1 PKD1 PLCG1 PLD1 PLK2 PNN POLR2A PPARA PPM1L PRDM2 PRKAA2 PTCH2 PTPN13 PTPN23 PTPRD RALGDS RARA RASAL2 RASSF3 RBM10 REL RND3 RNF43 RTN4 SAFB SAFB2 SCGB3A1 SDC4 SEMA3F SETBP1 SETD1B SFPQ SH2B3 SHPRH SIK1 SIRT1 SKI SKIL SLC34A2 SMARCA2 SMARCA4 SNX29 SOCS1 SOCS3 SPEN SPINK7 SPTBN1 SRGAP3 SS18L1 STAT1 STAT6 STK10 SYNM TAF15 TCF7L2 TCHP TENT5C TERT TET2 THBS1 TNC TNFAIP3 TNFSF9 TNK1 TOM1L2 TOP1 TOPORS TRIM3 TSC1 TSC22D1 UBE4B VDR VEGFA VEZT VTI1A WWOX WWTR1 ZBTB4 ZNF185 ZNRF3

Column: mmc26.xlsx-Sheet1-Supplementary_Table_S25_Common_DEGs_in_mouse_and_NMR_epidermis_after_DMBA_TPA_treatment_compared_to_controls
Genes (272): ABI3BP ABLIM3 ABTB2 ADAMTS14 ADAMTSL4 AEBP1 AFF1 ANKDD1A ANKRD9 ARC AREG ARHGAP44 ARHGEF17 ARHGEF28 ARMC6 ARMCX1 ARMCX3 ASAP3 ATAT1 ATG9B ATP2A2 ATP2B4 AXIN2 BAK1 BAZ2B BCAT2 BCL3 BDKRB2 BEST2 BIRC5 BMP1 BMP2 BORCS7 BTBD19 CAMSAP3 CAMTA1 CAPN2 CAPRIN2 CASTOR2 CCER2 CCNB1 CCNE1 CDKL5 CDON CGN CKS1B CNKSR1 CNTFR COBL COL18A1 COL1A1 COL1A2 COL3A1 COL5A1 CRISPLD2 CRY2 CSPG4 CSRNP2 CSTB CTSO CTSW CTSZ CXCL14 CXCR2 CYP26B1 CYP2F1 CYP4B1 DDB2 DENND4A DENND4C DGKH DISP1 DLG2 DMD DMPK DNAJB4 DUOX1 DUSP5 EFEMP1 EHF ELF3 ENDOG EPAS1 EPOP F2RL1 F3 FAM107B FAM43A FBLN2 FERMT2 FETUB FHIT FHL2 FHL3 FLVCR1 FMO5 FN1 FRAS1 FREM2 FZD3 GABBR1 GADD45G GAPDH GBA2 GDPD2 GEM GHR GLS GNG13 GPR35 GPSM1 H1-4 H2AX H3C7 HBEGF HEG1 HELZ HIVEP2 HK2 HOMER2 HOXA3 HOXA6 HS3ST1 HSPB8 HSPG2 ID2 IER5L IGSF8 IL1R1 IL4R INPP4A INPP4B INTS6L ITPR3 KANSL1L KCNN4 KCTD12 KIF21A KLF8 KLF9 KLK10 KLK7 KMT2E KRT15 KRT34 LDAH LIFR LMO7 LPAR2 LRP4 MAFB MAP3K6 MAPK6 MARCKSL1 MGST2 MN1 MTHFD2 MTSS2 MYH14 NAALADL2 NAV1 NCKAP5L NEDD4L NFAT5 NFATC1 NPR3 NQO1 NR1D1 NRG1 NRG4 NTRK2 NYAP1 NYNRIN PADI4 PAK3 PAQR7 PCLAF PEAK1 PEG3 PER2 PGAP1 PHLDA2 PIP4K2A PKD1 PLAG1 PLK3 PLXNA2 PLXND1 POGZ PON3 PPARA PPARD PPIF PPM1K PPM1L PPP1R12B PPP2R2C PRR11 PSMB5 PTCH2 PTGDS PTGER4 PTPN13 PTPN14 PXDC1 RAB11FIP4 RAPGEF2 RASL10A RFX2 RGS2 ROMO1 RPS24 RPTN RTN4R RYBP S100A8 S100A9 SCAPER SCIN SERPINB2 SIK1 SKA3 SLC10A6 SLC12A6 SLC16A11 SLC20A1 SLC22A5 SLC24A3 SLC26A9 SLC2A1 SLC34A2 SLC39A2 SLC4A11 SLPI SMIM1 SNAPC5 SORCS2 SPIRE2 SPTBN1 SRGAP2 STAB1 STARD9 TBC1D1 TBC1D32 TCF7 TENT5B THSD4 THY1 TM4SF1 TMEM158 TMEM160 TMEM184A TMEM51 TNC TNF TNFRSF11B TNS1 TNXB TPPP TSPYL4 TTLL10 TUBB3 UTRN VEGFA VMP1 WFDC3 ZBTB20 ZBTB4 ZC3H12A ZNF467 ZNF608 ZNF652

Column: mmc32.xlsx-string_interactions_2-Supplementary_Table_S31_Putative_physical_STRING_protein-protein_interactions_of_oncogenes_downregulated_in_NMR_epidermis_after_DMBA_TPA_treatment; mmc32.xlsx-string_interactions_2-Unnamed_1
Genes (56): AFF1 AFF4 BCL3 BCL6 BCL9 BCL9L BCOR BCORL1 BCR BIRC3 BRD4 CBL CCND1 CCNE1 COL1A1 COL3A1 CREBBP CUX1 DDIT3 EPAS1 ERBB2 EZH2 FGFR3 FOXO3 FOXP1 HSP90AA1 JUN KAT6A KAT6B KDM6A KMT2A KMT2C KMT2D MAFB MAP3K8 MLLT1 MYC MYCN NFKB2 NOTCH2 NUP214 PDGFB PIM1 PLCG1 RARA REL SDC4 SKI SKIL STAT1 STAT6 TAF15 TCF7L2 TERT TOP1 WWOX
